Paper: PMC10186607
Source: Rummagene, which extracts columns of genes from supplementary tables. Genes are given as human symbols even where the study used another organism, and not in the table's order.

Column: ACEL-22-e13805-s001.docx-2-Primary_Antibodies
Caption: harvested the leptomeningeal membrane, which is naturally detached from the dura mater membrane (Figures **S1**)  Figure S1–S9 Table S1–S5  Click here for additional data file
Genes (8): MMP14, ITGB1, DDR2, ACTB, GAPDH, COL1A1, TIMP1, RENBP

Column: ACEL-22-e13805-s001.docx-4-Approved_symbol; ACEL-22-e13805-s001.docx-4-HGNC_ID
Caption: harvested the leptomeningeal membrane, which is naturally detached from the dura mater membrane (Figures **S1**)  Figure S1–S9 Table S1–S5  Click here for additional data file
Genes (337): CD74, MMP14, DMP1, NTN4, ICAM2, MMP12, CYP1B1, APPL2, MMP8, ITGB8, TNR, POSTN, FSCN1, PDGFA, SERPINH1, BGN, COL11A1, SDC1, MED25, CTRB2, HTT, TP53, RECK, CDKN1A, H2AX, ITGA4, HPN, ITGB2, LAMC3, ITGA2, KIF9, ADAMTS5, TGFB2, STAMBPL1, BRCC3, MYO1E, SPP1, HSPG2, VCAM1, TPSAB1, JAM2, CTNNB1, SULF2, COL12A1, DPP4, COL10A1, LAMA3, MMP19, FLRT2, CDK6, DSPP, COL16A1, VWF, MMP1, MATN3, COMP, VTN, MYSM1, DAB2IP, EXOC8, SPARC, DDR1, NID1, ITGA8, NET1, F11R, CENPC, CDK4, ITGB5, ELN, COL4A6, ITGAD, TNC, ADAM10, NLRC3, PLA2G1B, SPHK1, SERPINE1, SORL1, NRXN1, AK6, COL11A2, UBA52, CHADL, FN1, TGFB1, ITGB7, PDGFC, VAT1, STAMBP, ADAM8, DDR2, CTSK, COL4A5, MORC3, LOX, STAM, COL4A3, MPV17, B4GALT7, ICAM3, CST3, SULF1, ITGA9, CTSL, MMP21, DMD, CASK, GREM1, FLOT1, COL2A1, FGA, ATP7A, FGB, CAPG, LOXL2, MATN4, ACTN1, MMP17, DCN, COL6A2, MMP15, NID2, TRAPPC4, ITGA11, HAS3, CD44, PSMD14, COL5A3, SDC4, SCUBE3, LUM, IGF1, DPT, COL4A1, COL1A2, BRCA1, CTSS, PDGFRA, MFAP2, MMP25, ITGB6, ICAM5, PARP10, COL18A1, TGFBR1, MMP16, RAMP2, WNT1, MIF, COL14A1, CD47, MYC, DDRGK1, GSN, UBB, FAP, KLKB1, FBN1, PDPN, SLC4A5, LAMA2, AGRN, ITGAV, NOTCH1, CAPNS2, LCP1, CDH1, BARD1, CTSG, CAPNS1, CD300A, KLK7, EIF3A, ADAM19, TIMP3, A2M, GPM6B, KDR, FGFR4, TRIM32, RGCC, TMPRSS6, JAM3, MMP3, FBN2, LIG4, LRP1, RPS27A, HAS1, TIMP2, MFAP5, MMP9, MBP, ITGA7, COL9A3, PRKCA, SCUBE1, LAMB2, COL8A1, SFRP1, FBLN5, FURIN, BMI1, AQP1, NF1, LAMB1, ITGA10, SGK2, COL1A1, LHFPL4, TGFBI, NDUFS4, MMP24, ADAMTS4, COL7A1, TIMP1, COL4A2, ITGAX, STAT3, E2F1, NPHS1, SKI, PHLDB1, FTH1, COL8A2, PHLDB2, SCX, ADAM12, ITGB4, DAG1, CLASP1, COL5A2, CTSV, PRSS1, CAPN2, OPTC, KAT2B, WNT2, ITGA6, MMP2, COL3A1, MMP13, NCAN, NDNF, BCAN, TTR, ITGAM, SDC3, ITGA2B, IBSP, CSGALNACT1, ITGAL, NLRP3, LAMA5, CDC73, ICAM1, LAMB3, APP, TLL2, KLK2, ICAM4, MYH11, EMD, GSTP1, FGG, WT1, PICALM, PXDN, SPINK5, ITGAE, BMP1, THBS1, EREG, FGF2, LAMC1, PLG, MADCAM1, WNT5A, HAS2, LAMC2, COL6A1, SERPINF2, PEX2, TLL1, COL19A1, ITGA3, COL6A3, ITGB3, HTRA1, COL9A1, COL5A1, SMAD3, COL13A1, NOXO1, PDGFB, PRSS2, NPNT, CTRB1, ADAMTS3, VCAN, AGT, GAS6, CLASP2, EP300, CCNL1, SDC2, ITGB1, COL4A4, LAMA4, LAMA1, MMP7, ELANE, TNXB, COL9A2, CAPN1, SPOCK2, UBC, BABAM1, SH3PXD2B, S100A6, ITGA1, UIMC1, CMA1, MFAP4, SH3PXD2A, MATN1, ITGA5, LOXL1, MMP10, MMP11, SPOCK3, ADAM15, LOXL3, BSG, CREB3L1, HAPLN1
